Gene lists read by software from the paper's tables and supplementary files (Rummagene). Names were converted to human gene symbols, whatever the organism studied; row order is not kept.

Genes (19): ALKBH5, CBLL1, ELAVL1, FMR1, FTO, HNRNPA2B1, HNRNPC, LRPPRC, METTL14, METTL3, RBM15, RBM15B, VIRMA, WTAP, YTHDC1, YTHDC2, YTHDF1, YTHDF2, YTHDF3
Column: Table_1.docx-0-from
Caption: the correlation in the interaction and the prognosis of LGG patients were shown in **Supplementary Table 1**  Click here for additional data file

Genes (19): CBLL1, ELAVL1, FMR1, FTO, HNRNPA2B1, HNRNPC, LRPPRC, METTL14, METTL3, RBM15, RBM15B, VIRMA, WTAP, YTHDC1, YTHDC2, YTHDF1, YTHDF2, YTHDF3, ZC3H13
Column: Table_1.docx-0-to
Caption: the correlation in the interaction and the prognosis of LGG patients were shown in **Supplementary Table 1**  Click here for additional data file

Genes (20): ALKBH5, CBLL1, ELAVL1, FMR1, FTO, HNRNPA2B1, HNRNPC, LRPPRC, METTL14, METTL3, RBM15, RBM15B, VIRMA, WTAP, YTHDC1, YTHDC2, YTHDF1, YTHDF2, YTHDF3, ZC3H13
Column: Table_1.docx-1-Unnamed_0
Caption: the correlation in the interaction and the prognosis of LGG patients were shown in **Supplementary Table 1**  Click here for additional data file

Paper: PMC8661096
